Paper: PMC5604205
Gene lists read by software from the paper's tables and supplementary files (Rummagene). Names were converted to human gene symbols, whatever the organism studied; row order is not kept.

Column: jcav08p2729.nxml--Clusters
Caption: Table S5. Then, using a clustering algorithm we extracted 20 significant modules (p<0.05, Table **1**)  Network analysis of miR-26a-5p targetsC1C2C3C4C5C6C7C8C9C10C11C12C13C14C15C16C17C18C19C20
Genes (11): BBS9 C12orf57 C2 C3 C4A C5 C6 C7 C9 PLAC8 SUPT20H

Column: jcav08p2729s1.xls-Table_S1-gene_symbol
Caption: of 1423 transcripts (1352 protein coding and 71 non-coding RNA) was obtained (Supplementary Table **S1**)  Supplementary tables  Click here for additional data file
Genes (1328): ABCA1 ABCA7 ABCC2 ABCC4 ABHD13 ABHD15 ABHD17B ABHD2 ABLIM3 ACAP3 ACBD5 ACO1 ACTMAP ACTR10 ACTR1A ACTR3 ACVR1B ADAM17 ADAM19 ADCK2 ADCY3 ADGRE5 ADPGK ADPRHL1 ADPRM ADSS2 AFAP1L1 AGAP1 AGPAT3 AGRN AHCYL2 AHDC1 AIDA AIF1L AKR1A1 AKR1C1 AKR1C2 ALAD ALDH3A2 ALKBH1 ALPK1 AMFR ANAPC2 ANKRD10 ANKRD52 ANLN ANO9 ANP32A ANXA1 ANXA7 AP1G1 AP1S1 AP3B1 AP3M1 AP5B1 APBB2 APEH APH1A APLF APOOL APTX ARF3 ARHGEF37 ARHGEF7 ARID1A ARIH1 ARL4A ARL5B ARL6IP1 ARL6IP5 ARMC6 ARMCX1 ARRB1 ARRDC4 ARSA ARSI ARSJ ARSK ASB1 ASB13 ASB6 ASB8 ASF1B ASH2L ATAD5 ATF6 ATOSB ATP11C ATP1B3 ATP5F1A ATP5MC3 ATP6AP1 ATP6V0D1 ATP6V1A ATP6V1C1 ATP8B2 ATR ATRAID ATXN7L3 ATXN7L3B B3GALNT2 B3GNT2 B4GALT1 B4GALT3 B4GALT5 BAG4 BAIAP2 BASP1 BCL2L1 BCL7C BDH2 BIRC2 BIRC5 BLCAP BLM BLTP3A BNIP2 BPNT2 BRAT1 BRIP1 BUB1B BUB3 C10orf88 C12orf76 C3orf62 C5orf63 C8orf82 C9orf40 C9orf72 C9orf85 CA2 CACNB1 CACUL1 CALM1 CAMSAP1 CAND1 CAPN7 CARD10 CARHSP1 CARM1 CASP10 CASTOR2 CAT CBL CBX5 CC2D1B CCAR1 CCDC134 CCDC138 CCDC174 CCDC191 CCDC43 CCDC71L CCDC86 CCDC88A CCDC91 CCN5 CCNJL CCNY CCT8 CD164 CD44 CD47 CD59 CD63 CD81 CD9 CDC20 CDC34 CDC42EP2 CDC42EP3 CDC42SE2 CDC6 CDC73 CDCA5 CDCP1 CDH3 CDK5R1 CDKAL1 CDKN1A CDON CDV3 CDYL CEBPA CELSR1 CELSR2 CEMIP2 CENPL CEP72 CEP95 CEPT1 CERS2 CHAC1 CHD8 CHEK1 CHID1 CHMP1A CHPF2 CHST10 CIAO2B CIAO3 CKB CLBA1 CLIC4 CLMB CLPTM1 CMAS CNBP CNKSR3 CNNM1 CNOT10 CNOT12 COG3 COMMD10 COMMD2 COMMD9 COPB1 COPB2 COPG1 CORO1B COX11 COX19 CPNE2 CPNE8 CPPED1 CPQ CPSF1 CPSF2 CRAMP1 CREG1 CRISPLD1 CRKL CROT CRTC2 CRY2 CSE1L CSK CSRNP1 CSRP2 CTBP1 CTDSP2 CTDSPL CTNNBIP1 CTNND1 CTSF CUL2 CUL5 CXCL1 CXCL2 CXCL5 CXXC1 CYB5R3 CYB5R5 CYFIP1 CYLD CYP24A1 CYP27B1 DBR1 DCAF12 DCTN4 DCTPP1 DCXR DDB1 DDI2 DDR2 DDX1 DDX18 DDX21 DDX23 DDX31 DDX3Y DDX54 DDX60L DESI2 DHX15 DIDO1 DIP2B DIRAS1 DISP2 DIXDC1 DKK1 DLGAP5 DNAJC13 DNAJC8 DNMBP DPH2 DPM2 DPP9 DPY30 DSC2 DSN1 DUSP11 DUSP18 DYNC2H1 DYNLL2 ECHDC1 ECI1 EDARADD EDRF1 EFCAB14 EFR3B EGFR EHBP1L1 EHD1 EHD2 EIF2AK3 EIF2B5 EIF3A EIF4EBP2 ELK1 EMC10 EML5 EMSY ENO1 ENO2 ENOSF1 ENPP1 ENTPD5 EPG5 EPHA2 EPHB3 EPHB4 EPS15 EPS8 EPS8L2 ERCC2 ERCC6 ERF ERH ERLIN1 ERMAP ERMP1 ERVMER34-1 ESPL1 ESYT1 ETS1 EVI5 EXOC3 EXOSC2 EXOSC6 FAM120C FAM168A FAM174C FAM234B FAM50B FAM53B FAM76B FAM89B FANCC FANCG FASN FASTKD3 FBLIM1 FBXL19 FBXO10 FBXO27 FBXO30 FBXO46 FBXO9 FCSK FERMT1 FHIP2B FKBP11 FKBP14 FKBP5 FLAD1 FLNA FLOT2 FLVCR1 FMNL2 FNBP1 FNDC10 FOCAD FOSL2 FOXK1 FOXO3 FOXO3B FRMD8 FRRS1 FRS3 G6PC3 GALNT7 GATAD2A GATD1 GCC1 GCNT4 GDAP1 GDAP2 GDPD5 GFER GJA3 GJC1 GLB1L GLDC GLUD1 GLUD2 GLYR1 GMPR GMPS GNA15 GNAQ GNB1 GNG12 GNL3L GNPTAB GNRH1 GOLGA3 GOLGA4 GOT1 GPAA1 GPAT4 GPATCH8 GPN2 GPR153 GPRIN2 GPS1 GPSM1 GRAMD4 GRB2 GRHL1 GRPEL2 GSTM1 GSTO2 GSTZ1 GTF3C2 GTPBP10 GTSE1 H2AZ2 H3-3B H3-5 H3C11 HARBI1 HAS3 HAUS5 HCFC1 HDAC1 HDAC4 HDHD5 HECA HECTD1 HEG1 HERC1 HEXA HGSNAT HIVEP2 HK2 HLTF HM13 HMBOX1 HMGB1 HMGN4 HNRNPA3 HNRNPU HOXC6 HPCAL1 HPRT1 HPS1 HPS3 HPS6 HPSE HS1BP3 HSD17B12 HSD17B14 HSD17B7 HSF1 HTRA1 IBA57 ICMT IDS IFIH1 IFRD1 IFT54 IGF2R IGFBPL1 IGFLR1 IGSF8 IL22RA1 IL27RA IL6R ILK INA ING5 INPP5B INTS15 INTS5 INTU IP6K1 IQGAP1 IRAK2 IREB2 IRF2BP2 IRF9 IRGQ ITM2B IVD IVNS1ABP JMJD1C JRK KAT5 KCNG1 KCNG3 KCNN4 KCNS3 KCTD12 KCTD7 KDM1B KDM2A KDM2B KDM3B KDM5A KHNYN KIAA0319L KIAA1143 KIF26A KIF3A KIF4A KIN KLF16 KLHDC10 KLHDC3 KLHL18 KLHL25 KLHL42 KLLN KPNA5 L2HGDH L3MBTL2 LAMA1 LAMB2 LAMC1 LAMP2 LAMP3 LARGE2 LARP1 LARS1 LAS1L LASP1 LBH LCP1 LDB1 LEMD2 LETM1 LGSN LIMA1 LINS1 LMNB2 LOXL2 LPCAT4 LRATD2 LRFN4 LRIG2 LRP1 LRP11 LRP8 LRPPRC LRRC14 LRRC41 LRRC42 LRRC59 LRRC61 LRRC8C LRRK1 LRRK2 LSM8 LYAR LYPLA2 LYRM4 LZIC MACIR MACROH2A1 MAD2L2 MAFK MANSC1 MAOA MAP1LC3B MAP1LC3B2 MAP1S MAP3K11 MAP3K14 MAP3K2 MAP3K3 MAP3K4 MAPK8IP3 MAPKAPK2 MAPRE1 MARCHF5 MAT2B MAX MBOAT1 MBTD1 MBTPS1 MCM3 MCM3AP MCOLN1 MDM4 MDN1 MED1 MED20 MED28 MED29 MED6 MED8 MEF2D MEGF6 MEGF9 METAP2 METTL17 METTL23 METTL3 METTL6 MEX3A MFAP3 MFN2 MGAT1 MGAT4A MGAT5 MGST1 MID1IP1 MID2 MIDN MIEF1 MIGA1 MIGA2 MINK1 MINPP1 MIOS MKLN1 MKNK2 MLEC MLXIP MMP14 MOB3B MOCOS MON1B MORC3 MPV17 MPV17L2 MRC2 MRPL19 MRPS17 MRPS24 MRPS30 MSN MT1E MT1X MTA2 MTERF1 MTF1 MTFMT MTHFR MTLN MTMR4 MTX3 MUS81 MVK MYBL1 MYCBP MYOF N4BP1 N4BP3 NAA16 NACC2 NAGK NAGLU NAGPA NAPSA NASP NAT10 NAT14 NBDY NBEA NCBP3 NCDN NCKAP1 NCKAP5L NCLN NCR3LG1 NDST2 NDUFB6 NDUFV2 NECTIN2 NECTIN3 NEDD8 NEK7 NEK9 NENF NES NFATC2IP NHLRC1 NHLRC2 NIBAN2 NIF3L1 NIPSNAP1 NME4 NMNAT2 NOL9 NOP14 NOTCH1 NOTCH3 NPDC1 NRSN2 NSD3 NTPCR NUCLEOLIN NUDT11 NUDT12 NUP155 NUP205 NUP210 NUP214 OAF OAS2 OCEL1 OPA3 OPHN1 ORAI1 ORC6 OSBP OSBPL2 OSGIN1 OTUD4 OTUD7B P4HB PAAF1 PABPC1 PABPC3 PAICS PAIP2B PALD1 PAQR7 PARD6B PATL1 PAWR PAXBP1 PAXX PC PCGF5 PCNT PCNX3 PCSK7 PCYT1A PDCD6IP PDE3B PDIK1L PDK3 PDP2 PDSS1 PDXK PDXP PEBP1 PELI2 PEX12 PGGHG PGLS PHAF1 PHB2 PHC2 PHF13 PHF23 PHF3 PHIP PHKA1 PHLPP2 PICALM PIGN PIGO PIGU PIGZ PIK3C3 PIKFYVE PIM3 PISD PITPNB PITPNM2 PKD2 PKN1 PLAUR PLBD1 PLBD2 PLCD3 PLCG2 PLD3 PLD6 PLEKHA3 PLEKHG2 PLEKHG4B PLLP PLOD1 PLS1 PLXNA1 PM20D2 PNP POLA2 POLD1 POLD2 POLK POLR2I POLR3A POMGNT1 POMK PON3 POP1 POP5 POT1 PPIA PPIL3 PPME1 PPP1CC PPP1R11 PPP1R15B PPP1R16A PPP1R9B PPP2R5B PPP4R2 PRCP PRDM4 PRKAA2 PRKAB1 PRKCA PRKCD PRKX PRMT2IP PROS1 PROSER1 PRPF3 PRR11 PSAP PSMD3 PSME4 PSPH PTBP1 PTBP3 PTCD3 PTPN1 PTPN3 PTPN9 PTPRF PTPRM PTTG1 PYCR1 QDPR QNG1 QTRT2 RAB11FIP1 RAB11FIP2 RAB11FIP5 RAB22A RAB27B RAB2B RAB35 RAB3B RAB3D RAB3GAP2 RAB3IP RAB5B RAB7A RABAC1 RAC3 RAD18 RAD51B RAD54L RAD54L2 RALB RAP2A RAPGEF2 RAVER1 RBM48 RBM6 RBMS2 RBMX2 RBP7 RC3H1 REEP3 REEP4 REEP5 REEP6 RELCH REPIN1 RETREG2 RFC5 RFFL RFX7 RGP1 RHOB RHOBTB3 RHOQ RHPN1 RIC8A RIGI RIMS3 RIMS4 RIN1 RIPK1 RIPK2 RLIG1 RMDN3 RMI2 RND2 RNF123 RNF14 RNF20 RNF215 RNF24 RNF26 RNF31 RNF7 RNF8 RNFT2 RNPEPL1 RPL13 RPL15 RPS6KB2 RPS6KL1 RPUSD4 RRM2B RRP12 RSPRY1 RTL10 RTN3 RTTN RUBCN RUMY1 RUMY2 RUMY3 RUMY4 RUNDC1 RUNX3 RUSF1 RUVBL2 RXRA RYK S100A16 S1PR2 S1PR3 S1PR5 SALL2 SALL4 SAMD10 SAMD4B SAMD5 SAMHD1 SAMM50 SAMTOR SASH1 SAT2 SCAF4 SCAI SCAMP2 SCAMP4 SCARB1 SCN8A SCYL3 SDC3 SDE2 SDF4 SDR42E1 SDSL SEC23A SEC24B SEC31B SECISBP2L SEL1L3 SENP5 SEPTIN11 SESN2 SETD2 SFT2D1 SFT2D2 SFXN1 SFXN5 SGMS2 SGPL1 SGPP1 SGTA SH3BP5L SHISAL1 SHMT2 SIMC1 SIRT1 SKIC8 SKP1 SLC12A4 SLC16A13 SLC16A5 SLC18B1 SLC1A4 SLC22A5 SLC25A13 SLC25A21 SLC25A27 SLC25A29 SLC25A30 SLC25A32 SLC27A1 SLC29A1 SLC2A10 SLC2A3 SLC2A4RG SLC2A6 SLC30A1 SLC30A5 SLC31A1 SLC33A1 SLC35A4 SLC35A5 SLC35B2 SLC35D1 SLC35E1 SLC35E2B SLC35F2 SLC35F5 SLC35F6 SLC37A3 SLC38A12 SLC39A13 SLC39A3 SLC39A6 SLC43A3 SLC44A2 SLC45A3 SLC4A2 SLC4A7 SLC60A2 SLC61A1 SLC75A1 SLC7A5 SLC8B1 SLC9A1 SLC9A6 SLCO4A1 SLX4 SMAD6 SMARCC1 SMC3 SMG5 SMG9 SMIM14 SNRPA SNU13 SNX2 SNX27 SNX29 SNX33 SNX9 SOAT1 SOWAHC SPATA20 SPCS2 SPINDOC SPOPL SPOUT1 SPPL3 SRCAP SRD5A1 SREBF1 SREBF2 SRF SRI SRSF11 SRSF8 SRSF9 SSH1 SSH3 ST3GAL2 STARD7 STAT6 STIMATE STK11 STK32A STK35 STK39 STK4 STRIP1 STRN3 STT3A STX2 STX3 STX6 STXBP4 SUCLA2 SUMF1 SURF1 SYDE1 SYNGR2 TAB2 TACC1 TACC3 TAF2 TAF5L TAF6L TAGLN TAGLN2 TASOR2 TBC1D20 TBC1D24 TBC1D32 TBC1D5 TBCD TBL1XR1 TBP TCF3 TCP11L2 TEDC2 TELO2 TEPSIN TES TESMIN TEX2 TEX261 TFB1M TFRC TGFBI TGM2 THAP4 THBS1 THBS3 THOP1 THRAP3 TIMCC TIMP2 TM7SF3 TMBIM1 TMC5 TMCC2 TMED4 TMED9 TMEM106B TMEM109 TMEM121 TMEM127 TMEM129 TMEM160 TMEM161B TMEM186 TMEM245 TMEM250 TMEM263 TMEM268 TMEM33 TMEM39A TMEM41B TMEM43 TMPPE TMTC3 TNC TNKS TOLLIP TOMM6 TOP3A TOR1AIP2 TOR4A TP53 TPCN2 TPRA1 TPX2 TRABD TRABD2A TRAF2 TRAF4 TRAF5 TRAIP TRAP1 TRAPPC14 TRAPPC2L TRIB3 TRIM14 TRIM16 TRIM25 TRIM45 TRIM56 TRMT44 TSEN54 TSG101 TSKU TSPAN12 TSPAN14 TSPAN33 TSPAN5 TTC12 TTC3 TTC39C TUBB TUBB4B TUBGCP2 TUBGCP6 TUFT1 TULP4 TUT4 TVP23B TXLNA TYW3 UBAC1 UBAP2L UBE2A UBE2C UBE2D4 UBE2G1 UBE2H UBE2Q1 UBE2T UBL7 UBR4 UCN UFD1 UFSP1 UGDH UGP2 ULK1 ULK4 UNC13B UNK USB1 USP30 USP31 USP35 USP36 USP38 USP39 USP40 USP47 USP48 USP54 USP9Y VAC14 VANGL2 VMA21 VMP1 VOPP1 VPS18 VPS26A VPS26C VPS4A VPS8 VRK2 WASF3 WASHC1 WBP2 WDCP WDFY1 WDR11 WDR19 WDR35 WDR5 WDR59 WDR83OS WDR89 WDR90 WNK3 WNT7B WRAP73 XKR8 XPC XPNPEP3 XPO5 XPO6 YEATS2 YIPF1 YKT6 YWHAB YWHAG YWHAQ YWHAZ ZBED4 ZBTB40 ZC3H11A ZC3H12A ZC3H3 ZC3H4 ZC3H8 ZC3HC1 ZCCHC24 ZCCHC4 ZCRB1 ZDBF2 ZDHHC3 ZDHHC6 ZDHHC8 ZDHHC9 ZFAND1 ZFP62 ZFP69B ZFX ZHX2 ZKSCAN1 ZKSCAN2 ZKSCAN3 ZMAT3 ZMYM2 ZMYM3 ZMYM4 ZMYM6 ZNF121 ZNF175 ZNF2 ZNF264 ZNF283 ZNF319 ZNF326 ZNF337 ZNF358 ZNF410 ZNF426 ZNF444 ZNF451 ZNF460 ZNF488 ZNF516 ZNF519 ZNF558 ZNF560 ZNF587 ZNF625 ZNF629 ZNF646 ZNF668 ZNF709 ZNF714 ZNF740 ZNF780A ZNF784 ZNF830 ZNF862 ZNF865 ZNF891 ZSCAN22 ZSCAN26 ZSWIM1 ZYG11B

Column: jcav08p2729s1.xls-Table_S2-gene_symbol
Caption: of 1423 transcripts (1352 protein coding and 71 non-coding RNA) was obtained (Supplementary Table **S1**)  Supplementary tables  Click here for additional data file
Genes (615): ABCA1 ABCC2 ABCC4 ABHD13 ABHD2 ABLIM3 ACAP3 ACBD5 ACTMAP ACTR3 ACVR1B ADAM19 ADCY3 ADPGK ADPRM AFAP1L1 AGAP1 AGPAT3 AGRN AHCYL2 AIF1L AKR1C2 ALDH3A2 ALKBH1 ANKRD52 ANO9 ANXA7 AP1G1 AP3M1 AP5B1 APBB2 APLF APOOL ARF3 ARHGEF37 ARHGEF7 ARID1A ARL4A ARL5B ARL6IP1 ARL6IP5 ARRB1 ARRDC4 ARSA ARSI ARSJ ASB1 ASB13 ASB6 ATF6 ATOSB ATP11C ATP5MC3 ATP6V1A ATXN7L3 ATXN7L3B B3GALNT2 B3GNT2 B4GALT1 BAG4 BAIAP2 BDH2 BIRC2 BIRC5 BLTP3A BNIP2 BPNT2 BRIP1 C12orf76 C3orf62 C8orf82 C9orf40 C9orf72 C9orf85 CA2 CACUL1 CALM1 CAMSAP1 CARM1 CASP10 CASTOR2 CAT CBL CBX5 CC2D1B CCDC43 CCDC71L CCDC88A CCNJL CCNY CD164 CD44 CD59 CDC42EP3 CDC42SE2 CDC6 CDC73 CDK5R1 CDKN1A CDV3 CEBPA CELSR1 CELSR2 CEMIP2 CHAC1 CHEK1 CHID1 CMAS CNBP CNNM1 CNOT12 COMMD10 COMMD2 COMMD9 COX19 CPPED1 CPSF2 CRAMP1 CROT CRY2 CSRNP1 CTDSP2 CTDSPL CTNNBIP1 CTNND1 CUL5 CYB5R5 CYFIP1 CYLD CYP24A1 DBR1 DCAF12 DCTN4 DDX18 DDX21 DDX23 DDX3Y DDX54 DIDO1 DIP2B DIXDC1 DNMBP DPH2 DPP9 DSC2 DSN1 DUSP18 ECHDC1 EFCAB14 EFR3B EGFR EHD1 EIF2AK3 EIF3A EIF4EBP2 EMC10 EML5 EMSY ENO2 ENOSF1 ENPP1 ENTPD5 EPG5 EPHA2 EPHB4 EPS15 EPS8L2 ERCC6 ERLIN1 ERMAP ERMP1 ETS1 EXOSC2 EXOSC6 FAM120C FAM234B FAM50B FANCC FBLIM1 FBXL19 FBXO10 FERMT1 FKBP14 FKBP5 FLOT2 FLVCR1 FMNL2 FNBP1 FNDC10 FOCAD FOSL2 GALNT7 GCC1 GCNT4 GDAP1 GDAP2 GJA3 GJC1 GNB1 GNG12 GNL3L GNPTAB GOLGA3 GPAT4 GPATCH8 GPSM1 GRPEL2 GSTO2 GTF3C2 GTPBP10 GTSE1 H2AZ2 H3-3B H3-5 HAS3 HAUS5 HDAC4 HECA HECTD1 HEG1 HLTF HMGN4 HNRNPA3 HPRT1 HPS1 HPSE HSD17B12 HSD17B7 IBA57 ICMT IDS IFRD1 IFT54 IGSF8 IL6R INA INPP5B INTS5 INTU IQGAP1 IREB2 IRF2BP2 IRGQ IVD JRK KCTD12 KCTD7 KDM1B KDM5A KHNYN KIAA0319L KIAA1143 KIF26A KIF3A KIN KLHDC10 KLHL18 KLHL42 KLLN L2HGDH LAMA1 LAMP2 LARP1 LASP1 LEMD2 LETM1 LGSN LIMA1 LOXL2 LRATD2 LRIG2 LRP8 LRRK1 LSM8 LYRM4 LZIC MACIR MAP1LC3B MAP3K2 MAT2B MBOAT1 MDM4 MDN1 MED20 MED28 MED29 MED6 MEF2D MEGF9 MEX3A MFAP3 MFN2 MGAT4A MGAT5 MID2 MIDN MIEF1 MIGA1 MINPP1 MKLN1 MKNK2 MLEC MLXIP MMP14 MOB3B MRPL19 MSN MTERF1 MTFMT MTHFR MTMR4 MTX3 N4BP1 NAA16 NACC2 NAGPA NAT10 NCBP3 NCDN NCR3LG1 NECTIN3 NFATC2IP NHLRC1 NHLRC2 NIPSNAP1 NMNAT2 NUDT11 NUDT12 NUP210 NUP214 OAF OAS2 OPA3 OPHN1 ORC6 OSBPL2 OTUD4 OTUD7B PAICS PAIP2B PARD6B PATL1 PAWR PCGF5 PDCD6IP PDE3B PDIK1L PDK3 PDP2 PDXK PEBP1 PELI2 PEX12 PHAF1 PHF13 PHF23 PHIP PHKA1 PHLPP2 PIGZ PIKFYVE PIM3 PISD PKD2 PLBD2 PLEKHA3 PLEKHG2 PLEKHG4B PLOD1 PNP POLK POLR3A POP1 POP5 POT1 PPIA PPIL3 PPP1R15B PPP1R9B PPP2R5B PRDM4 PRKAA2 PRKAB1 PRKCD PRKX PROSER1 PRR11 PSME4 PTBP3 PTCD3 PTPN3 QNG1 QTRT2 RAB11FIP1 RAB11FIP5 RAB22A RAB27B RAB2B RAB35 RAB3B RAB3D RAB3GAP2 RAB3IP RAB5B RAPGEF2 RBMS2 RC3H1 REEP3 REEP4 REEP5 REEP6 RELCH RETREG2 RFFL RFX7 RHOB RHOBTB3 RHOQ RIGI RIMS3 RIMS4 RMDN3 RND2 RNF14 RNF8 RPL13 RPS6KL1 RRM2B RSPRY1 RTL10 RTN3 RUBCN RUMY1 RUMY2 RUMY3 RUMY4 RUNDC1 RYK S100A16 S1PR2 SALL2 SAMD10 SAMD5 SCAI SCN8A SDE2 SDF4 SDR42E1 SEC24B SENP5 SEPTIN11 SFT2D1 SFXN1 SGMS2 SGTA SLC12A4 SLC1A4 SLC22A5 SLC25A21 SLC25A30 SLC25A32 SLC2A10 SLC2A3 SLC31A1 SLC33A1 SLC35A5 SLC35D1 SLC35E1 SLC35E2B SLC37A3 SLC39A6 SLC44A2 SLC4A7 SLC7A5 SLC9A6 SMARCC1 SMIM14 SNX2 SNX27 SNX29 SNX33 SNX9 SOAT1 SOWAHC SPOPL SPOUT1 SRCAP SRD5A1 SREBF2 SRSF11 SSH1 STIMATE STK32A STK35 STK39 STK4 STT3A STX2 STX3 STX6 STXBP4 TAB2 TACC1 TAF2 TBC1D20 TBC1D24 TBCD TBL1XR1 TEPSIN TESMIN TEX261 TFRC TGM2 TIMCC TM7SF3 TMBIM1 TMC5 TMEM106B TMEM127 TMEM161B TMEM245 TMEM263 TMEM268 TMEM33 TMEM39A TMEM41B TMEM43 TMPPE TMTC3 TNC TNKS TOLLIP TOMM6 TOR1AIP2 TP53 TPCN2 TPX2 TRABD TRABD2A TRAF5 TRIM14 TRIM25 TRIM45 TRIM56 TSPAN12 TSPAN14 TSPAN5 TTC39C TUFT1 TUT4 TXLNA TYW3 UBE2A UBE2D4 UBE2G1 UBE2H UBR4 ULK1 USP31 USP35 USP38 USP48 USP54 VANGL2 VMA21 VOPP1 VPS18 VPS26C WBP2 WDCP WNK3 WNT7B XPNPEP3 XPO6 YEATS2 YKT6 YWHAB YWHAG YWHAZ ZBED4 ZBTB40 ZC3H11A ZC3H4 ZCCHC24 ZCCHC4 ZCRB1 ZDBF2 ZDHHC3 ZDHHC6 ZDHHC8 ZFP62 ZFX ZKSCAN1 ZKSCAN2 ZMAT3 ZMYM2 ZMYM3 ZMYM4 ZNF2 ZNF264 ZNF326 ZNF410 ZNF426 ZNF451 ZNF516 ZNF558 ZNF587 ZNF629 ZNF714 ZNF784 ZNF865 ZSCAN22 ZSCAN26 ZSWIM1 ZYG11B

Column: jcav08p2729s1.xls-Table_S3-target
Caption: of 1423 transcripts (1352 protein coding and 71 non-coding RNA) was obtained (Supplementary Table **S1**)  Supplementary tables  Click here for additional data file
Genes (72): ABCA1 ABHD2 ACBD5 ADAM17 ANKRD52 ATP5F1A BAG4 CA2 CCDC43 CDC6 CDV3 CEMIP2 CEPT1 CHAC1 CHEK1 CLIC4 CNBP COPB1 CPSF2 CTBP1 DCTN4 DDB1 DHX15 DNMBP EFCAB14 EHD1 EPG5 FASN FOXO3 GDAP1 HPSE KLHDC10 KLHL42 LOXL2 MAP3K2 MCM3AP METAP2 NUP205 ORC6 OTUD4 PCYT1A PIKFYVE PPIA PPP1CC PPP1R15B PRKCD PRKX PTTG1 RBM48 REEP4 RETREG2 RHOQ RND2 RPL13 SDE2 SETD2 SFXN1 SLC25A30 SLC31A1 SLC35A4 TMTC3 TRAP1 TUT4 UBE2A UBE2H UBR4 USB1 VANGL2 ZKSCAN1 ZNF410 ZNF426 ZNF451

Column: jcav08p2729s1.xls-Table_S4-GENE_SYMBOL
Caption: of 1423 transcripts (1352 protein coding and 71 non-coding RNA) was obtained (Supplementary Table **S1**)  Supplementary tables  Click here for additional data file
Genes (109): ACAP3 ADCY3 AGAP1 AKR1C2 AP1G1 AP3M1 ARHGEF7 ARRB1 ARSA B4GALT1 BAIAP2 BIRC2 BIRC5 CALM1 CASP10 CBL CD164 CDC6 CDKN1A CEBPA CHEK1 CTNNBIP1 CTNND1 CUL5 CYFIP1 CYLD DCTN4 DDX3Y EGFR EHD1 ENO2 ENPP1 ENTPD5 EPS15 ETS1 EXOSC2 EXOSC6 FLOT2 GNG12 GNPTAB GTSE1 HPRT1 HSD17B12 HSD17B7 IDS IQGAP1 LAMA1 LAMP2 MAP3K2 MDM4 MGAT4A MGAT5 MKNK2 MMP14 MSN NAA38 NAGPA NECTIN3 NHLRC1 NMNAT2 NUDT12 ORC6 PAICS PARD6B PATL1 PDCD6IP PDE3B PHKA1 PIKFYVE PNP POLR3A PPP2R5B PRDM4 PRKAA2 PRKAB1 PRKCD PRKX RAB11FIP1 RAB11FIP5 RAB22A RAB5B RAPGEF2 RHOQ RIGI RRM2B SRD5A1 SSH1 STK4 STT3A STX2 STX3 STX6 TAB2 TBL1XR1 TFRC TP53 TRAF5 TRIM25 UBE2A UBE2D4 UBE2G1 UBE2H VANGL2 WNT7B YKT6 YWHAB YWHAG YWHAZ ZMAT3

Column: jcav08p2729s1.xls-Table_S5-protein_B
Caption: of 1423 transcripts (1352 protein coding and 71 non-coding RNA) was obtained (Supplementary Table **S1**)  Supplementary tables  Click here for additional data file
Genes (320): ABCA1 ABCC2 ABCC4 ACAP3 ACVR1B ADCY3 ADPRM AFAP1L1 AGAP1 AGPAT3 AGRN AHCYL2 AKR1C2 ALDH3A2 ANKRD52 ANXA7 AP1G1 AP3M1 AP5B1 APBB2 ARHGEF7 ARID1A ARL4A ARL5B ARL6IP1 ARRB1 ARSI ARSJ ASB1 ASB13 ASB6 ATF6 ATP5MC3 ATP6V1A ATXN7L3 B3GALNT2 B3GNT2 B4GALT1 BAIAP2 BDH2 BIRC2 BIRC5 C9orf72 CA2 CACUL1 CALM1 CAMSAP1 CARM1 CASP10 CAT CBL CC2D1B CCDC88A CCNY CD44 CDC42EP3 CDC73 CDK5R1 CDKN1A CEBPA CHEK1 CNBP CNOT12 COMMD2 CPSF2 CROT CRY2 CTNND1 CUL5 CYB5R5 CYFIP1 CYLD DCAF12 DCTN4 DDX18 DDX21 DDX23 DDX3Y DDX54 DIDO1 DIXDC1 DSC2 DSN1 DUSP18 ECHDC1 EFR3B EGFR EHD1 EIF2AK3 EIF3A EIF4EBP2 EMC10 ENOSF1 ENPP1 ENTPD5 EPHA2 EPHB4 EPS15 ERCC6 ETS1 EXOSC2 EXOSC6 FAM120C FAM50B FANCC FBLIM1 FBXL19 FBXO10 FKBP5 FLOT2 FLVCR1 FNBP1 FOCAD GJC1 GNB1 GNG12 GNL3L GPAT4 GPATCH8 GPSM1 GRPEL2 GSTO2 GTSE1 H2AZ2 H3-3B H3-5 HDAC4 HECTD1 HEG1 HLTF HNRNPA3 HPRT1 HPSE HSD17B12 IDS IFT54 IGSF8 IL6R INA INPP5B IQGAP1 IREB2 IRF2BP2 KCTD7 KDM1B KDM5A KIF26A KIF3A KIN KLHL42 KLLN LAMA1 LAMP2 LASP1 LGSN LRATD2 LRRK1 LYRM4 MAP3K2 MAT2B MBOAT1 MDM4 MDN1 MED20 MED29 MED6 MEF2D MFN2 MGAT5 MID2 MIDN MIEF1 MINPP1 MLXIP MMP14 MRPL19 MSN MTHFR MTMR4 NAGPA NAT10 NECTIN3 NFATC2IP NMNAT2 NUDT11 NUP214 OAS2 OPHN1 ORC6 OTUD7B PARD6B PATL1 PDCD6IP PDE3B PDIK1L PDK3 PDP2 PEX12 PHF23 PHKA1 PHLPP2 PIGZ PIKFYVE PIM3 PKD2 PLEKHG2 PLEKHG4B PNP POLR3A POP5 POT1 PPIA PPP1R15B PRKAA2 PRKCD PRKX PSME4 PTPN3 RAB11FIP1 RAB22A RAB2B RAB35 RAB3B RAB3GAP2 RAB3IP RAB5B REEP3 REEP5 RFFL RHOB RHOBTB3 RIGI RIMS4 RND2 RNF14 RNF8 RRM2B RTN3 RYK S100A16 S1PR2 SALL2 SCAI SCN8A SDR42E1 SEC24B SENP5 SFT2D1 SGMS2 SLC12A4 SLC25A30 SLC2A10 SLC31A1 SLC33A1 SLC35A5 SLC4A7 SLC7A5 SLC9A6 SNX2 SNX27 SNX33 SNX9 SOAT1 SOWAHC SRCAP SRD5A1 SREBF2 SRSF11 SSH1 STK32A STK35 STK39 STK4 STX2 STX3 STX6 STXBP4 TAB2 TAF2 TBCD TBL1XR1 TFRC TGM2 TMC5 TMEM106B TMEM33 TMEM43 TNKS TOLLIP TOMM6 TP53 TRAF5 TRIM25 TSPAN14 TXLNA UBE2A UBE2G1 UBE2H UBR4 ULK1 USP35 USP38 VANGL2 WNT7B XPNPEP3 YKT6 YWHAB YWHAG YWHAZ ZDHHC3 ZDHHC8 ZFP62 ZFX ZMYM2 ZNF410 ZNF516 ZNF629 ZNF714 ZNF865 ZSCAN22
